Paper: PMC10912031
Source: Rummagene, which extracts columns of genes from supplementary tables. Genes are given as human symbols even where the study used another organism, and not in the table's order.

Column: 41375_2023_2095_MOESM2_ESM.xlsx-Table_S6-Unnamed_6; 41375_2023_2095_MOESM2_ESM.xlsx-Table_S6-Unnamed_7
Genes (185): A2ML1, ABCB1, ABCB4, ABCC12, ACER2, ADAM19, ADGRF3, ADRM1, AEBP2, ALG1L2, AQR, ARAP3, ASB6, ASPG, BABAM1, BCLAF1, BCLAF3, BDH1, BOLL, BRINP1, C14orf39, C8orf34, CACNA1A, CASS4, CCDC141, CCND2, CD27, CDC5L, CDH9, CFAP251, CFHR5, CKAP2L, COL4A2, CSKMT, CSMD3, CTAGE1, CWH43, CYP27C1, CYP2A7, DIAPH2, DMD, DMXL2, DNAH8, DNAH9, DOLK, DUSP2, EDNRA, EGR2, ELAPOR1, ELOVL6, ELP1, EP300, EPB41, ERAL1, F13A1, FAM178B, FAM186A, FBN1, FBN3, FBXO42, FHAD1, FLG, FNDC1, GALE, GARIN1B, GBP5, GDF2, GIMAP8, GJA9, GNAI1, GPCPD1, GPRIN2, GRIA1, GTF2I, HSP90B1, IFNL2, IGF1R, IGLL5, IL10, IL16, JMJD4, KCNK10, KCNN3, KIR2DS4, KLHL12, KMT2C, KMT2D, KRTAP7-1, LILRA6, LIPG, LRRC41, MAGEE1, MAP1A, MAP2K1, MGA, MGAM, MGAT4B, MPEG1, MRPL30, MST1, MTMR1, MUC16, MUC4, MUCL3, MYDGF, MYO1F, MYO9A, NAV3, NBAS, NBPF9, NCR1, NDUFA13, NLGN1, NOTCH1, NPPB, NPR1, OAS3, OPN1LW, OR1N1, OR2T34, OR7G1, PCDH12, PCDHGA5, PHC2, PHTF2, PHYHIPL, PIK3R2, PIM1, PLA2G3, PLCH1, POLR1E, PPP2R5C, PPP6R3, PROX1, PRPF6, PRSS55, PSPH, PTPN6, PTPRB, PXDNL, PYROXD1, RADIL, RBBP6, RBBP9, RBM26, RGS1, RXFP1, SALL2, SCN5A, SF3B1, SGPL1, SKAP2, SLC22A1, SLC45A2, SLIT2, SLITRK3, STARD4, STARD9, STING1, TBC1D25, TBC1D4, TBXAS1, TENM4, TEX11, TP53, TRAF3, TRHR, TSHZ2, TSHZ3, TXN, UGT2B11, UNC119B, UNC5C, VWF, WDFY3, WDR93, XPO1, XPO7, ZNF112, ZNF462, ZNF551, ZNF618, ZNF678, ZNF679, ZNF814
